Paper: PMC9811468
Gene lists read by software from the paper's tables and supplementary files (Rummagene). Names were converted to human gene symbols, whatever the organism studied; row order is not kept.

Column: ADVS-10-2202510-s003.xlsx-P7-Signature_genes_of_C1-C3_clusters_at_P7
Caption: Supporting Information  Click here for additional data file
Genes (154): ACTA2, ACTG2, ANLN, ARHGAP29, ARL6IP1, ASPM, ATAD2, AURKA, AURKB, AXL, BIRC5, BUB3, C5orf46, CALD1, CAV1, CBR3, CCL2, CCN1, CCN2, CCNA2, CCNB1, CCNB2, CDC20, CDCA3, CDCA4, CDCA8, CDK1, CDKN1A, CDKN2A, CDKN3, CENPA, CENPE, CENPF, CENPK, CENPM, CENPU, CEP55, CKAP2, CKS1B, CKS2, CLDN11, CLIC3, CLSPN, COL1A1, COL1A2, COL3A1, COL4A1, COL4A2, COL8A1, CPA4, DAB2, DEK, DEPDC1, DIRAS3, DNAJC9, DTYMK, FGF2, FN1, FOSL1, FST, FTH1, FTL, GINS2, GLRX, GLS, GMNN, GTSE1, H2AX, H2AZ1, H4C3, HEG1, HERPUD1, HMGB2, HMGB3, HMGN2, HMMR, HSP90AA1, ID1, IGFBP3, IGFBP5, KIF20B, KNSTRN, KPNA2, KRT18, KRT8, LDHA, LMO4, LOX, MEST, MFGE8, MKI67, MMP23B, MT1E, MYBL2, MYL9, MYLK, NPPB, NREP, NUCLEOLIN, NUF2, NUPR1, NUSAP1, ORC6, PBK, PCLAF, PHF19, PIMREG, PLK1, PMAIP1, POSTN, PRC1, PRR11, PTTG1, RPL39L, RRM2, SAT1, SELENOM, SERPINE1, SERPINE2, SGO1, SGO2, SLC25A4, SMC4, SOD2, SPARC, SPC25, SPDL1, STMN1, SYNPO2, TAGLN, TGFBI, THBS1, THBS2, THY1, TIMP1, TIMP3, TINAGL1, TM4SF1, TOP2A, TPD52L1, TPM1, TPM2, TPX2, TRIP13, TUBA1B, TUBB4B, TYMS, UBALD2, UBE2C, UBE2S, UBE2T, UCHL1, USP1, ZWINT

Column: ADVS-10-2202510-s001.xlsx-C1-gene
Caption: Supporting Information  Click here for additional data file
Genes (18): ACTA2, BAMBI, CCL2, CEBPD, COL12A1, COL1A1, COL1A2, COL3A1, COL5A1, DCN, FTH1, IGFBP3, IGFBP5, LUM, MEST, NUPR1, SERPINE2, SPARC

Column: ADVS-10-2202510-s001.xlsx-C3-gene
Caption: Supporting Information  Click here for additional data file
Genes (20): BIRC5, C12orf75, CENPF, CKS1B, CKS2, DEK, DTYMK, FABP5, H2AX, H2AZ1, H4C3, HMGB2, MKI67, PCLAF, PTTG1, STMN1, TOP2A, TUBB4B, UBE2C, UBE2S

Column: ADVS-10-2202510-s004.xlsx-P0-Signature_genes_of_C1-C3_clusters_at_P0
Caption: Supporting Information  Click here for additional data file
Genes (183): ACTA2, ACTB, AKAP12, ANLN, ARHGAP11A, ARHGAP22, ARL6IP1, ASPM, ATAD2, AURKA, AURKB, AXL, B4GALT1, BAMBI, BGN, BIRC5, C12orf75, CAV1, CCL2, CCNA2, CCNB1, CCND1, CDC20, CDCA3, CDCA4, CDCA5, CDCA8, CDK1, CDKN1A, CDKN2A, CDKN2B, CDKN3, CEBPD, CENPA, CENPE, CENPF, CENPK, CEP55, CKAP2, CKS1B, CKS2, CLSPN, COL12A1, COL1A1, COL1A2, COL3A1, COL5A1, COL8A1, COPZ2, CPA4, CXCL1, CXCL2, CXCL6, CXCL8, CYP1B1, DBF4, DCN, DDIT4, DEK, DEPDC1, DHRS3, DLGAP5, DNAJC9, DTYMK, E2F1, EBNA1BP2, EGR1, ENO1, FABP4, FABP5, FGF7, FILIP1L, FOS, FOSL1, FST, FTH1, FTL, GINS2, GLS, GTSE1, H2AX, H2AZ1, H4C3, HELLS, HLA-B, HMGA1, HMGA2, HMGB2, HMMR, HNRNPH1, HSP90AA1, HSPA8, HTRA1, ID1, IGFBP3, IGFBP5, INHBA, ITGA11, JPT1, JUNB, KCNMA1, KIF20B, KIF23, KPNA2, LDHA, LMCD1, LOX, LUM, MEST, MFGE8, MGLL, MKI67, MMP23B, MSC, MT1E, MT2A, MTHFD2, MYL9, MZT1, NNMT, NUCLEOLIN, NUF2, NUPR1, NUSAP1, ORC6, PAPPA, PBK, PCLAF, PDLIM3, PHF19, PIMREG, PLAU, PLAUR, PLK1, POSTN, PPP1R14B, PRC1, PRSS23, PSMC3IP, PTTG1, RANBP1, RBP1, RGS4, RPL39L, RRM2, S100A16, SAP30, SERPINE1, SERPINE2, SERPINF1, SGO1, SGO2, SMC4, SMURF2, SMYD3, SPARC, SPC24, SPC25, SPDL1, SPHK1, STMN1, TACC3, TAGLN, TGFBI, TGM2, THBS2, TIMP1, TIMP3, TM4SF1, TMPO, TOP2A, TPD52L1, TPX2, TRIB3, TUBA1B, TUBB4B, TYMS, UBE2C, UBE2S, UBE2T, USP1, VCAN, ZWINT
